Gene lists read by software from the paper's tables and supplementary files (Rummagene). Names were converted to human gene symbols, whatever the organism studied; row order is not kept.

Genes (6): CD82, CKLF, NUCLEOLIN, POLR3G, SUPT20H, TBL1XR1
Column: sensors-22-02931.nxml--Code
Caption: selected as the most important challenges in this field. These challenges are shown in **Table 1**  Units for magnetic propertiesC11C12C13C21C22C23C31C32C33

Paper: PMC9026436
